Paper: PMC10337064
Source: Rummagene, which extracts columns of genes from supplementary tables. Genes are given as human symbols even where the study used another organism, and not in the table's order.

Column: 42238_2023_Article_190.pdf-2-Target_gene
Genes (6): AFP CRP GAPDH TP53 IFI27 MMP2
